Source: Rummagene, which extracts columns of genes from supplementary tables. Genes are given as human symbols even where the study used another organism, and not in the table's order.

Genes (15): CD274, CD8A, CTLA4, CXCL10, CXCL9, GZMA, GZMB, HAVCR2, IDO1, IFNG, LAG3, PDCD1, PRF1, TBX2, TNF
Column: main.nxml-Table_1-Immune_relevant_genes

Paper: PMC11211882
